Gene lists read by software from the paper's tables and supplementary files (Rummagene). Names were converted to human gene symbols, whatever the organism studied; row order is not kept.

Genes (6): GAPDH, IL6, MUC2, PCNA, SDHA, SLC5A1
Column: mmc1.pdf-1-Symbol

Paper: PMC12639315
